Paper: PMC9334592
Source: Rummagene, which extracts columns of genes from supplementary tables. Genes are given as human symbols even where the study used another organism, and not in the table's order.

Column: 42003_2022_3717_MOESM5_ESM.xlsx-Upstream_regulators-Supplementary_Table_3F_Related_to_Figure_2_and_S2
Caption: the 79 upregulated DEGs that were shared between the mouse and human macrophage lines, **3**  Supplementary Data 3
Genes (546): PML, FBXL5, TNFAIP3, SKP1, KCNC2, PRMT5, GDF15, PTH, RUNX1, FBXW10, ADRA1B, HMGB1, SRC, CD226, ESR2, CUL1, CBFB, HIF1A, ATR, TLR2, BCL2L1, SGK1, SMARCC1, IRF9, TNFRSF9, FBXW4, TSC2, KRAS, DEFB103B, PHLDA2, IGFBP3, FBXO11, COMMD5, FBXW5, JAK3, PRKCZ, USP21, SMARCC2, BECN1, STAT5A, GRIP1, TRPV1, PTPN6, MAPK8, NCOA3, CXCL9, TNFSF12, GGA3, APOB, RELA, S100B, NUP160, SLC9A1, TGIF1, PTEN, NUP37, COMMD8, FOXP3, NF1, EZH2, IRF8, IFNL1, RPS27A, OTUD7B, HSPB1, ARFGAP1, HDAC3, FBXL7, MXI1, THBS1, STK11, AHR, STAT3, PPP2R5E, FOS, NR1I2, DNMT1, CCL20, PBX3, LTBR, RAF1, RGL2, OSBPL8, NRG1, ATM, BMP2, RO60, EDN1, RBPJ, PRMT7, HMOX1, MAP4K5, IFNA17, CCL21, FBXL15, SSU72, MAML1, H1-2, CD101, RAPGEF4, DPP4, KLF4, SKP2, IFNA14, SOST, SNAI1, PTX3, MECP2, SOX9, NUP42, STAT4, ZSCAN1, BMAL1, COMMD3, NR2F2, MAP2K7, ETS1, TBL1XR1, CCDC22, SPRY3, POM121, ARAF, PTPRC, PDE4A, EDNRB, SPRY1, CXCL2, NCOA1, FKBP1A, CXCL10, AK1, SOCS1, TP53BP2, NUP35, AKAP13, LEP, RAP1GAP2, FBXL8, EGFR, FOXO1, SMAD3, MME, DGKZ, IL13, RAPGEF3, NR1H2, PTPN11, ESR1, CRP, NUP93, PCLAF, EFS, IL2, POM121C, PTPRJ, IFNA16, NUP188, RAB43, FGF1, NUP210, HOXA10, ATF4, IRF7, ERBB2, FBXL14, EWSR1, CCL3, CRH, NFATC2, MAPK14, HSPB3, COMMD6, EPO, IFNGR1, TAB2, FBXO27, ZNF503, TNIK, CAMP, SIGLEC12, RXRA, NUP214, MZF1, IL22RA1, TP53, ART1, FBXL13, FGF23, FBXO4, NDC1, SPRY4, DDX41, MAPK11, DKK1, GNAI2, FGF18, RNF20, SEMA4A, NR2F1, IFNAR1, FBXW9, IL10RB, APAF1, COMMD1, PPARA, TNFSF9, TLR3, FBXO22, TNFRSF4, KSR1, IL3, TBXA2R, NR3C1, AGR2, GCG, IRF4, USF2, CXCL12, ABL1, TFEB, ITLN1, TGFBR1, TGFBR2, IFNA4, MAPK13, ITIH4, NUP155, IQGAP2, FGF13, KLF2, LRP8, PARP9, ATP4A, TPR, BIRC3, MAMLD1, ALDH1A3, FBXW11, AR, VIP, FBXO32, PAX5, TFAP2B, CCND1, HIC1, NUP107, SREBF1, RNPEP, BTRC, DRD2, CSF2, JUN, IFNB1, FBXL20, IFNG, SMAD7, FBXO40, MAP2K6, MMP13, SMARCD3, AAAS, LMO7, JAK2, NCOR1, SUMO1, SRSF1, FBXL12, CD80, SMARCE1, CRTC2, COMMD7, PARP14, BCL6, PCP2, HELZ2, FN1, RFX6, SMARCA4, FYN, TGM4, IFNAR2, SUPT4H1, IQGAP1, CALCA, TSC22D3, USP4, PEBP1, STAT5B, EGF, MTOR, PRL, TJP2, FBXW8, MAML2, OSM, BIRC2, TRAF2, IFNA1, LRP1, CASP8, MOG, STAT1, ZNF692, NCOR2, FBXO44, FBXW7, CD40LG, HGF, JAK1, FBXW2, CHD9, NFATC3, CXCR3, TIGIT, FBXO2, FMR1, TNC, RAC1, HSPD1, FGF19, RASIP1, NR1H3, APP, IL6, FBXO30, TLR4, FBXL4, NUP153, WNT5A, IL33, CASP9, ITK, SOCS3, FBXO7, TET1, APOE, PCF11, CDC42, DLL1, FBXO10, GREM1, IFRD1, WNT3A, CASP3, SP1, PARP2, STAT2, RGS1, ELAVL1, FGF2, HRAS, IL1B, SHH, NUP133, TGFB1, CNR1, MAP4K1, IFNA7, SMAD2, COMMD4, TNFRSF1B, FBXO21, MINK1, HSPB2, CASP7, MRPL1, FBXO9, ELANE, DCUN1D3, LAG3, CXCL13, MAFB, MEF2C, FBXL19, NUP88, GPS2, PON1, TAB1, CFLAR, TGM2, ATP12A, CREB1, GPSM2, GNRH1, PDE4B, IGF1, MAP4K4, TOX, ERVW-1, HTT, ZFYVE9, CYBB, GPSM3, PDCD1, NUP205, CEBPD, EP300, TUSC2, WWOX, YWHAB, RANBP2, IRF3, GNAZ, STAT6, GAST, GNAI3, IFNA21, FBXO6, IL18, FOXF1, TYK2, PPARGC1A, UBA52, COMMD2, INS, MAPK1, CD40, ADRB2, KAT2B, IL7, NUP43, MAPK12, CEBPA, IFIH1, NPAS2, NUP54, ADORA2A, IRF5, CIITA, IFNA8, IL6ST, CTLA4, NOTCH2, FAM20C, CXCL16, IFNA10, CD24, PTPN12, FBXW12, IFNA2, RFX4, SDCBP, ARID1A, ROM1, SNRPA, NOTCH1, DEFB103A, FBXL3, FBXL22, CCNF, RICTOR, MYD88, ADIPOQ, RHOA, ZHX1, ANXA2, FBXL16, PTGDR2, UBB, TSLP, GNAO1, COMMD10, TNFSF11, NR1H4, SMARCD1, YY1, LOX, GPSM1, GPR68, PTHLH, IRF1, RXRB, IRF2, WNT10A, TSC1, BRS3, TNF, GRP, MED1, MAML3, C1QC, BAMBI, RARA, IL10RA, GDNF, TBK1, ARRB1, RBX1, ZEB1, IL4, CD44, MAP2K1, YAP1, MLX, CARM1, IL17A, MPL, GRN, FAM20A, ZIC2, TLR7, NUP50, IL10, NCOA6, MAPK3, BDNF, FBXO15, FBXO31, FBXL18, BCR, ARF1, SPRY2, PTGER4, TBX21, KLF5, CREBBP, SPP1, YWHAZ, NCOA2, COMMD9, RAE1, IL6R, AVP, SIRT1, CDH1, NUP85, NR0B2, TGS1, FBXO17, RUNX3, CXCL8, NOX4, NRAS, RACK1, LMO4, PTGS2, CSF1, SREBF2, C1QA, KNG1, NGF, CEBPB, ALK, PPARG, ACTB, USP2

Column: 42003_2022_3717_MOESM5_ESM.xlsx-Upstream_regulators-Unnamed_12
Caption: the 79 upregulated DEGs that were shared between the mouse and human macrophage lines, **3**  Supplementary Data 3
Genes (1469): DAG1, SMAD3, IRF1, GNRH1, UTS2, FOXA2, PPP3CB, SHH, ZBTB7A, IL18, EDNRB, KL, SNRPA, PPP3CA, CD40, SALL4, STAT5A, ETS1, CD226, ARAF, SUMO1, LAMC2, EGR1, LAMB3, RAE1, CTBP1, VSX2, YY1, RPS8, APH1A, PTPN12, ATIC, TSC2, RUNX1, KLF5, SNAP25, FAM120B, SOCS3, NUP88, PTBP1, PRMT7, PAX3, MAPK12, ARHGEF6, KCNC2, PLCG1, IL17A, MEF2C, NUP93, TYRP1, JAK3, RACK1, IL7, ILK, CHMP4B, TRPV1, LRP8, RPS27L, SMAD7, IRF4, RFX4, FBXL18, CDX2, NOTCH4, BRMS1L, TRIM62, PRMT5, PSMC3IP, PPP2CA, CDH1, MED12, PDGFA, NFATC2, TFDP1, AGR2, ALB, RGS1, CASP10, CCL5, RPS9, FRS2, MED13, CCL25, FBXO40, FGF13, EPO, MACC1, TNFAIP6, EIF2AK3, NUP153, YAP1, GREM1, MUC20, DNMT3A, FAT4, G6PD, STMN1, STAT1, H2BC15, IRF3, CHMP6, PDE4A, CXCL16, NF1, IL1A, CDKN1B, HRAS, PARP9, MCM7, SPOCK3, HIF1A, GGNBP2, USF2, RNF183, HSPA5, CUL1, FOXM1, TLN1, S1PR2, NUP42, H2AC7, EIF4E, BOP1, IL10RA, ANXA1, IL1RN, PPP2R3C, PRKACG, KLF15, PPP1R12A, FLT4, DYNC1LI2, SGO1, YWHAB, HDAC1, PECAM1, NLK, ELAVL1, KMT2A, PCSK9, MED15, BRD7, SNX1, DYNC1LI1, MAPK3, RB1, WWTR1, IL13, CENPP, CTNNB1, FBXO17, SPHK2, FGF2, BHLHE22, MUSK, OLIG1, DACH1, TBXA2R, WNT8A, ARHGEF7, BMP2, PTPRE, IL1R1, TGM4, GDNF, SMARCA4, UBE2E1, HOXC6, DNM1, ARID3A, NACA2, IFNA1, KNTC1, ELAVL4, IL3, CDK1, ADIPOQ, MED7, DKK2, BMP4, S100A4, TP53, ARRB1, CWC22, AP2A1, ADRB2, H2AZ1, FBXO6, H2BC17, SPANXA1, CSN1S1, USP9X, TFEB, MMP14, FOSL1, CLTB, FASN, GCG, NPAS4, TNKS, LRPPRC, SFN, SPRY1, ABCB1, SMARCE1, NSL1, CA1, P2RY6, PARP2, OLR1, ARG2, MED24, C5AR1, CD24, PRKDC, THRAP3, YWHAZ, ICAM1, NEDD9, CENPH, DCUN1D1, CENPO, AKR1B1, MSTN, RAB43, SEC13, WNT9A, POU5F1, EIF5, TGFBR2, TYK2, CAMK2B, CASP7, LMO4, CUL2, KIF2A, CDC16, AKR1B10, FBXO44, RAB4A, ZFHX3, OSBPL8, BCAR1, WNT10B, JUND, MPL, RHOA, NAA10, FOXF1, PTHLH, H2BC9, SERPINA4, SP4, TAOK1, UBQLN2, NR1I2, NR4A2, ADAM17, EHMT1, KLF4, HSPB1, IFITM1, HEY2, TEAD3, GADD45A, CCN1, NFKB2, REST, TLR9, RGL2, ZWILCH, CTNNA1, TNFSF11, SPRY3, CEACAM6, RETN, FCER1G, FBXL16, TMPRSS4, STAT5B, TLR3, EGFL7, IGF1, PITX2, HSPB2, CACNB3, CCL11, FBXL3, IL6R, AVP, ADORA2A, EYA1, UTP4, HSPA12B, ITGA1, SATB1, ANAPC7, JDP2, CCN3, TCF7L2, CHI3L1, LIN28B, BZW2, NUP188, SEMA3B, MED19, ZNF503, NDC1, PPP2R1A, TNFRSF17, CD80, SKA1, EGFR, NR0B2, GLS, RPS3A, FBXL20, S1PR1, VCL, FKBP5, ITGA6, BAG3, TCEAL7, ADRB3, TNFSF12, CASP8, NUP210, NLRP3, COMMD10, SIX3, SPRY2, MAP2K1, CLASP1, POSTN, EXOSC1, ZIC1, GRIN2A, IL1RAP, PPP2R5C, SPDL1, CENPC, TGFA, NEDD8, GZMB, MPHOSPH6, NUP43, MED11, CALCA, KSR1, ATF2, CDKN2A, SIGLEC12, MED10, WDTC1, GHSR, RNMT, BAMBI, HDAC11, COMMD2, ZC3H12A, NTS, MED28, HOXA7, ELOB, BMAL2, RBPJ, TSC22D3, BRD4, PCP2, FHIT, MYD88, TNFRSF8, NOX1, RANGAP1, PTTG1, CHMP7, SELE, COMMD5, CXCR4, EXOSC9, ADORA1, CCL2, SNRPE, CEBPB, CLTC, PLEKHA7, RAD51C, CENPI, COMMD3, GIT1, PPP2CB, ATP6V0C, RAP1GAP2, PROX1, SOX3, ANAPC4, RAPGEF3, DDIT3, COMMD4, F10, DKK1, KIF13B, NCAPD3, RRP1, PTGS2, MAPK8, MAPK14, FGF9, KLF2, KRAS, KIT, FHL2, CACNA1C, CHMP4A, FN1, IL2RG, FGF23, NOP53, CEACAM1, UNC13B, FBXO9, SMOX, GAL, MED16, PPP1R1B, AMBN, PSENEN, ERCC6L, PEG3, UTP15, MLXIPL, CLASP2, PPP2R1B, SERPINA1, CLIP1, DIS3, NCOA2, JAK2, EXOSC7, VEGFC, ALDH1A3, RWDD3, PI4K2A, ERBB2, DVL3, PF4, OSM, USF1, ALK, FBXO32, TGIF1, KAT2A, GAPDH, AP2B1, TCF7L1, NIP7, FTSJ3, CENPA, PXN, BCL3, FYN, AGRN, BDNF, FGFR1, FBXL5, IL10, EXOSC4, H2AC14, FLT1, PTGDR, KIF2C, DAXX, PLK1, APOB, ETV4, RBP2, ADRA1B, ADCYAP1, CXCL12, ATP4A, EPHA7, AHCTF1, PTAFR, EPHA2, CDKN2D, PPP2R5B, OTX2, TIMP1, CHMP2B, CEACAM8, VHL, TGFB1, NR2F1, FRAT1, PTPN1, MARK3, GPER1, TSPAN7, NUF2, WDR43, SREBF1, DECR1, FBXW9, PDGFRA, CAV1, PTPRJ, IL31, CAPN1, ROCK1, CRHR1, MED29, NR1H2, PPP2R5A, FBXL8, MAML2, GPNMB, EIF4EBP1, FAS, FGF3, PPP2R5D, ST8SIA2, FABP4, BMAL1, CENPT, DND1, ZNF24, NOTCH2, KDM1A, BUB1, NCAPH2, CRP, CLIP3, C1QC, LEP, TCF21, AGGF1, RRP36, FBXL12, MED1, CLTA, GDF15, SOX6, MC4R, DLX4, H2BC3, IRF5, IL36R, STK24, LIN7B, CSK, FBXO15, ACTN1, GRIN2B, CCR2, DLL1, CXXC4, WNT8B, GNB1, COMMD9, MTOR, NF2, FBXO11, SKP2, NR4A3, IRF9, GNGT1, CARTPT, WDR75, MATN3, CENPM, FGF6, FBXO31, HSPA4, FUT4, ADORA2B, AGTR1, EZH2, TP53BP2, TNFRSF11B, MED20, LIN7A, BMPR2, IER3, AREG, CSF3, FBXW4, PLCB3, POU2F1, CCNF, COMMD1, FBXO27, HOXA10, PSMA7, AP2A2, PTPN21, PI3, RSF1, TRAF1, HDAC3, NANOS1, HOXD10, VRK1, VAMP2, DCUN1D3, TSLP, CDC26, CNR1, DCP1A, SMARCD3, ACTN4, NUP50, EGR2, SMC2, JAG1, FBXL19, PER2, PAK4, STAT3, NR2F2, CDCA8, RRP7A, SOX17, IL5, LAMA2, RPS28, TGFB3, CORT, NUP85, TIGIT, NGF, SPP1, ACVRL1, BMPER, PDCD1LG2, UBXN7, STAT6, CDK19, AFP, TRPV2, STK11, PITX1, AR, DYNLL1, ACTN2, PDLIM7, SOX10, ARFGAP1, KLB, MED31, IL1B, SGO2, H2BC14, LIMK2, BMP6, NUP107, FZD2, XAF1, NR1H4, EHMT2, IL25, MYADM, CR1, FBXW11, EP300, BSG, INSM1, BANP, PPP1CC, MUC1, FGF10, MED21, CDC23, DMTF1, CRABP2, COMMD8, SPC24, RHCG, NMI, OGA, PAK1, PIK3C3, RPS14, NKX3-1, EPN1, KCNK2, MED13L, ZIC2, RPS24, GFPT2, NUDC, PTEN, PTPN11, RASIP1, NOTCH3, ANAPC5, ACE, NUP133, MED23, BRMS1, PEBP1, CRTC2, RPTOR, CYBB, CASP3, MAD2L1, TFAP2B, MED30, L1CAM, NOX4, FBXW8, LAMA5, FGF22, E2F4, FGF19, SERPINC1, DSN1, LEFTY2, IFRD1, TNFRSF1B, IL2, CIITA, TNFAIP3, WNT1, FZR1, STAT2, RAB11FIP2, PARN, DUSP12, KCNN4, WWOX, CDKN1A, HNF4A, CHRNB1, WIF1, ESRRG, HFE, SMAD6, KHDRBS1, TPR, NOTCH1, CREB3, AHR, SUPT20H, PDE4B, TXN, MSI1, UBE2D1, NISCH, CDK8, BMP7, NR1H3, H2AJ, LYAR, SULT1E1, MAST3, PAX6, LMO7, STXBP1, DVL2, SUPT4H1, SP1, CCN4, MEF2A, FBLN5, PICK1, RPS13, ARID1A, F2, DCP2, INSR, TAL1, MIS12, SELPLG, NDEL1, TFF3, FAM20C, SACK1H, RPL3, FBXO2, EPS15, ZFYVE9, CELF2, NTF3, BIRC2, ART1, ATF3, SOX2, NOL11, FRZB, CRH, ANAPC10, BTRC, NUP35, DVL1, GRP, IFNB1, FBXW12, ITGB3BP, FBXO10, TNFRSF10B, XRN2, EXOSC2, DNMT1, PRDM5, LAG3, NANOS2, CA4, CDK5, HEATR1, MED17, FBXO30, PRG4, SNCA, AXIN1, HNRNPC, EPAS1, LYN, CD101, CCN2, GPR68, IL17F, CEBPD, NANOG, TLR4, SLC1A1, FBXW10, THBS1, ADAM9, CHRNG, PROK1, JUN, PLCD1, FOXA1, MED25, ELOC, MND1, FOXO3, RNASEL, KAT2B, TGS1, RARA, SGK1, GPSM2, HIC1, CREBBP, MMP3, PBX3, NFKBIA, CSF1, AURKB, JARID2, H2BC12L, DAND5, SRSF1, PPP2R5E, MAPK9, AGRP, NFKB1, NR0B1, CACNB2, TBX1, LAMA4, TBX2, SMARCC1, SKA2, MAFB, KIF2B, NUAK1, GAB1, APOE, SST, CACNA2D2, TSHR, MED4, KREMEN2, ZNF267, DKK4, MGAT5, IFT88, CHRNA4, CENPU, RHAG, CX3CL1, CLIC4, NCSTN, IFNGR1, LAMB2, ZEB1, SOCS1, SOX4, SMAD2, MECOM, FBXO22, GRM4, TET1, PON1, BTG2, FGFR4, FGFR3, CTNND1, IQGAP1, FBXW7, PTN, AAAS, PCF11, LGALS3, THRA, NKX2-1, CCNA1, BCL11A, FBXL14, LAMC3, DCUN1D4, FGF18, GGA3, MED26, FCER1A, ATF6, PSEN2, EXOSC5, HOXB7, GNAI3, PELP1, RIGI, NCOA6, RPRD1B, MT2A, CCDC22, H2BC1, NUP205, IRAK3, MYCN, JAK1, HTRA4, BCL2L1, TWIST1, ANAPC2, ZYX, WNT5A, RXRB, NTF4, CDC27, BUB1B, FCF1, MED18, LEF1, NCOR2, H2BC12, IRF8, ANAPC1, ZHX2, CDC42, LAMA1, DCUN1D5, FGF4, NRAS, BCL6, ARHGDIB, IL38, CSNK2A1, GIT2, SAA1, IL22RA1, BSCL2, BCAR3, HELZ2, CDK20, NCOA3, TJP2, PSME3, PML, ACTB, MAP2K7, IRF7, SLA, CBFB, XPO1, CXCL11, COMMD3-BMI1, MED6, SPI1, GHRL, SRC, MS4A2, ETV5, B9D2, SIRT1, IL36RN, RFX6, SREBF2, CDK4, PIK3CD, CTHRC1, H2AB1, FKBP4, SEMA4D, ZW10, USP18, RGCC, CASP9, FADD, IHH, NUP214, SFRP1, RAPSN, CENPK, MTF1, LRP6, PPP3CC, SOD3, GLE1, CD109, APAF1, DYNC1I1, FLT3LG, IL33, RANBP2, LAMA3, MAPRE1, F2R, FKBP1A, GNAZ, RAF1, ERBB3, RBMS1, DSG2, MAML3, AQP3, H2BC13, CST8, ITGA2B, PAX2, STING1, E2F1, FBXL22, FBXO21, CXCL8, RPS27, ATF4, NUP155, TERT, ESR1, CER1, KREMEN1, CXCL2, CENPN, XIAP, TUSC2, RBM28, TGFB2, ANAPC11, CCR1, DYNC1I2, HBZ, HIPK2, SSU72, CENPQ, BCKDHA, MED8, EIF2S1, RPS6, H2BC5, ABL1, FOS, H2BC21, GPS2, TSPYL5, CREB1, BBOX1, CTLA4, DMD, CENPF, ANAPC15, NR2E1, CDYL, EXOSC6, MMP15, TMED5, GNAI2, FOXP3, IL6, RASSF1, CD44, YBX1, NUP37, TEAD4, LAMB1, GATA2, RELA, H2AZ2, HNRNPF, AP5B1, WSB1, SOX11, MAPK11, EIF3B, GATA3, BECN1, SESN2, SLC9A1, ZHX1, FBXL15, ROM1, PTH, RPS2, LRP5, CENPS, MLLT6, NGFR, CAMP, WNT3A, SEMA4A, ZFP1, SUGCT, ZNF692, BIRC3, RANBP10, PPARG, ZWINT, OPRM1, COL11A1, NDC80, MLX, ANPEP, CDKN2B, BRS3, RAB4B, KNG1, GRIP1, UTP18, PTPRC, BIRC5, NUP160, ACTA1, GPSM3, DUSP1, RASSF8, FSHR, IFNL1, FOXO1, TEAD1, PTP4A3, TGFBR1, MIDN, PGR, CAPNS1, PIK3R4, SDCBP, CH25H, NOL6, CCNA2, IGF2, BMP10, GPC1, KIF18B, E4F1, PAFAH1B1, PTK2, FBXL4, SKP1, CCN6, IFNAR2, MAD1L1, SMC4, MME, NR5A2, PLAU, IFNG, POM121C, GAST, SRARP, MET, PDCD1, PAK5, PLA2G1B, CCNC, INCENP, HTT, SOST, NUCLEOLIN, FZD1, ETV1, HNF1A, PAK2, TNFSF13B, PRKCA, CCL4, SELP, FBXO4, CSF2, LRP1, ATF5, ZBTB33, PRKACA, KLRK1, EGF, SMAD4, PTX3, ABHD5, LILRB2, LDB3, KIF18A, SLC6A4, CENPE, FZD9, HSP90AA1, MAML1, STAC3, GFPT1, MECP2, USP2, CCL15, IL4, SMARCC2, NMRAL1, SPC25, CD40LG, OTUD7B, PTGER4, BUB3, ATM, MED9, PRMT1, NFATC1, RDX, KLF13, PINK1, WT1, H2AC6, RAC1, HMGCR, MEF2D, PDCD4, NOD1, PRL, ACTN3, NPAS2, TNFRSF4, RPA1, GSK3B, ANAPC16, FRAT2, PPARGC1A, FLT3, TLE1, TGIF2, HSPB3, ODC1, NCOR1, APBA1, NR3C1, SPHKAP, USP21, PRNP, GLI3, RPS16, DDR2, PRKCZ, SCN5A, RPS23, SNX2, TGFBI, CHD9, LIN7C, FOXL2, SULF2, API5, GDF2, CNTN2, EXOSC10, FBXL13, BTC, DRD2, ITIH4, KNL1, CEBPA, FPR2, H3-7, RBX1, TMIGD3, ZFC3H1, HMOX1, CD28, ESR2, DPP4, HNRNPD, APEX1, IGFBP3, RUNX3, H2AC20, TNF, ASPH, SNW1, ATP12A, MAP3K5, IL17D, POM121, HSPA1A, WNT7A, CTF1, LTBR, NUP54, LEFTY1, AP2M1, TEAD2, TET3, CDK2, CENPL, CAMKK2, TAF1, MAMLD1, MAPK10, GNAO1, STAT4, RPS11, TBL1XR1, SYK, DDX53, BGN, KDR, SFRP2, LAMC1, MITF, IL37, EPN2, PRKACB, TLR2, PSEN1, CDK6, ST13, FGFR2, DDT, JUNB, PITX3, FOXO4, MST1, TNS1, MTDH, MTREX, INS, ARL6IP5, AGTR2, MAPK1, URGCP, NDE1, TM4SF1, VEGFD, SOX9, RNF20, NSD2, KHSRP, BCR, CDC25A, HMGB1, NFE2L2, MSN, BOK, FGF1, FBXW5, FBXW2, RPS6KB1, ATXN1, DCUN1D2, FGF20, PHF11, FAM20A, KIN, DYNLL2, LMNB1, AK1, ADIPOR1, HSPH1, CRKL, PKD1, GJA5, STIM1, IKBKB, EXOSC8, CHD4, UVRAG, RPS15A, NAMPT, DLX3, EIF2AK4, EWSR1, CNTF, C1QA, EDN1, PKM, ELANE, IL6ST, FAF1, SENP1, TNFRSF9, ONECUT1, ASCL1, SMIM20, ANGPTL4, ANOS1, APP, FASLG, FGF16, MED14, ATR, CTSK, COMMD6, AP2S1, SNAI1, SPRY4, WNT4, IFNAR1, HGF, MED27, UBE2C, BHLHE40, NCOA1, LRPAP1, TAC1, RCC2, C1D, MAPK7, CITED2, GBA2, MAPK13, CKAP5, IRF2, STXBP2, FBXO7, NRG1, TP73, APH1B, ITGB1, TSC1, OLFM2, NCAPG2, SLC39A4, RAPGEF4, CAMKK1, DYNC1H1, NR5A1, KLHL2, USP4, HOXA1, KLF6, VIP, PIM1, FGF17, PRDX1, NOL12, COMMD7, PUM2, BMI1, ITK, BCL2A1, ITGA2, FBXL7, EXOSC3, SMARCD1, CHMP4C, H2AX, GPSM1, RXRA, TPT1, S100B, ID1, CARM1, PPARA, ARF1, PROCR

Column: 42003_2022_3717_MOESM5_ESM.xlsx-Upstream_regulators-Unnamed_24
Caption: the 79 upregulated DEGs that were shared between the mouse and human macrophage lines, **3**  Supplementary Data 3
Genes (190): ATP4A, JAK2, RXRA, FYN, MYD88, PARP9, HELZ2, SLC1A1, APOE, HRAS, SPRY3, OSBPL8, CRH, ELANE, INS, TNFRSF4, PRL, CREBBP, HSPB2, LRPAP1, NCOR1, EIF2S1, NGF, MAPK8, HSPB1, DRD2, SPRY1, TNF, IFNAR2, NCOA2, NR1H2, GNAZ, TSLP, MAPK1, EGR2, JAK1, USF2, STAT2, SPRY2, IFNAR1, C1QC, GAST, ATF4, IL7, STAT1, IRF9, SPRY4, FGF2, PPARA, PRMT1, AR, AK1, IRF5, GPSM1, MAPK13, HIC1, PTPN1, LYAR, TFEB, FOXO1, RNF20, ARRB1, PTH, SUMO1, ZEB1, IFNA1, SMAD3, IL4, PRMT5, SP1, NCOR2, TSPAN7, STAT3, EIF4EBP1, TLR2, PTPRC, TBL1XR1, NR1H3, SIRT1, TGS1, HTT, SOCS3, KRAS, SOX9, IL13, STAT6, LTBR, MIDN, HDAC3, IFNGR1, RHOA, EWSR1, C1QA, EIF2AK4, EIF5, PTPRJ, GNAI2, GNAI3, ADIPOQ, LMO4, TRPV1, IGF1, IL22RA1, IL6ST, GPS2, BZW2, PICK1, IL1B, ZNF692, RGS1, CRP, GCG, IRF7, TJP2, IRF4, EPO, CIITA, MAFB, SMARCD3, PCP2, EGF, TYK2, EDNRB, CHD9, MED1, PON1, YY1, IRF8, CXCL12, RXRB, GPSM3, LGALS3, KCNC2, SLC9A1, EIF2AK3, CALCA, PPARG, CXCL8, NR1H4, S100B, TP53, PARP14, DNMT1, IL33, GNAO1, EZH2, MAPK12, ERBB2, MTOR, NCOA6, AGGF1, TNFRSF1B, FAM20A, APOB, BECN1, FN1, IL6R, IL2, HMOX1, MAPK3, GPSM2, NCOA1, PCSK9, IL3, MAPK14, HOXA1, IL6, FAM20C, IFNB1, MAP2K1, LRP1, TGIF1, CARM1, BDNF, AHR, MAPK11, SREBF2, MPL, RPL3, IFNG, IL10RA, CSF2, IL17A, EGFR, LRP8, RELA, HSPB3, JUN, ATP12A, BCL6

Column: 42003_2022_3717_MOESM6_ESM.xlsx-Figure_4-Unnamed_1
Caption: Raw data related to all graphed figures are specified in Supplementary Data File **4**  Supplementary Data 4
Genes (23): UBE2W, BACH1, DOT1L, IER3, SMC1A, LIG1, CEBPG, XRCC5, MCRS1, DTX3L, POLD1, PARP9, HMGB1, CNOT12, JMY, PRRX1, RAD23B, NBN, MGME1, PARP1, FBXO6, UBE2D3, TONSL
